Gene lists read by software from the paper's tables and supplementary files (Rummagene). Names were converted to human gene symbols, whatever the organism studied; row order is not kept.

Genes (21): ADPRHL1, BCAR1, C9, CFH, CTDSP2, DCHS2, DNAH14, ESRRA, KIR2DL4, KIR3DL3, PHF12, PLB1, PUS7, RXFP2, SCN10A, SPEF2, TACC2, TAF1C, TTN, UNC80, VPS13B
Column: amd_families_supplementarytable1_ddaa057.xlsx-default-Supplementary_Table_1_Rare_variant_association_test_in_case-control_cohort
Caption: (P = 0.035) genes using the burden and variable threshold (VT) tests (Supplementary Material, **Table S1**)  Click here for additional data file

Paper: PMC7390936
